Paper: PMC6734503
Gene lists read by software from the paper's tables and supplementary files (Rummagene). Names were converted to human gene symbols, whatever the organism studied; row order is not kept.

Column: 13045_2019_Article_778.nxml--Target
Caption: the clinical practice or for clinical and preclinical studies, such as Cenicriviroc (inhibitor of CCR**2**)  Potential targets for breast cancer precise therapyCCR2CCR5IL-6RIL-1βTNF-αVEGFMCT1PD-1PD-L1
Genes (5): CCR2, CCR5, CD274, IL6R, VEGFA
